Paper: PMC8886130
Source: Rummagene, which extracts columns of genes from supplementary tables. Genes are given as human symbols even where the study used another organism, and not in the table's order.

Column: Table_2.docx-0-Gene
Caption: Fisher Scientific, MA, USA and normalized to β-actin. The primers used are listed in **Supplementary Table S2**  Click here for additional data file
Genes (9): ODC1, CDC27, GMNN, ATP7A, KCNG1, SLC7A11, GPNMB, AKR1C1, CDC45
